Source: Rummagene, which extracts columns of genes from supplementary tables. Genes are given as human symbols even where the study used another organism, and not in the table's order.

Genes (6): NOTCH3, COL3A1, HBB, GAL, ABCC6, FBN1
Column: 1742-4933-6-13.nxml--Gene
Caption: with specific stroke subtypes, especially in young stroke patients without known risk factors. Table **1**  Single-gene disorders associated with ischaemic stroke (for reference see the text)GALNOTCH3HBBCBS and othersmtDNAFBN1COL3A1ABCC6

Paper: PMC2784430
